Gene lists read by software from the paper's tables and supplementary files (Rummagene). Names were converted to human gene symbols, whatever the organism studied; row order is not kept.

Genes (9): FBN2 ELN FBN1 MYH11 MYLK COL3A1 NOTCH1 PRKG1 ACTA2
Column: HUMU-39-1173-s001.docx-0-Gene
Caption: array. Detailed information on the analyzed genes and applied methodologies are available in the **Supporting Materials and Methods**  Supplementary data: materials and methods Figure S1. Confirmation of identified intragenic deletions with MLPA analysis Table S1. Summary of the genetic features of patients with a variant of unknown significance detected by variant‐calling analysis of 21 H‐TAD genes Table S2. Summary of the clinical features of the patient with a variant of unknown significance detected by variant‐calling analysis of 21 H‐TAD genes Table S3. Overview of the genes analysed in this study Table S4. Tools used to classify variants  Click here for additional data file

Genes (5): SMAD2 TGFBR2 TGFBR1 SMAD3 TGFB3
Column: HUMU-39-1173-s001.docx-2-SMAD2

Genes (20): SLC2A10 NOTCH1 MYH11 PRKG1 FBN2 SKI EFEMP2 TGFB3 TGFBR1 PLOD1 TGFBR2 FBN1 ELN SMAD2 ACTA2 SMAD4 TGFB2 COL3A1 SMAD3 MYLK
Column: HUMU-39-1173-s001.docx-4-Gene

Paper: PMC6175145
